Paper: PMC7744297
Gene lists read by software from the paper's tables and supplementary files (Rummagene). Names were converted to human gene symbols, whatever the organism studied; row order is not kept.

Column: fnmol-13-610964.nxml--Unnamed_1
Caption: Slater, 2001. These concepts are crucial in understanding the diseases that cause muscle weakness (**Table 1**)  Disorders of neuromuscular transmissionGeneCHATMYO9PREPLSLC18A3SLC5A7SNAP25BSYT2UNC13-1RPH3AVAMP1COL13A1COLQLAMA5LAMB2AGRNCHRNA, CHRNB, CHRND, CHRNECHRNECHRNGDOK7LRP4MACF1MUSKPLEC1RAPSNSCN4AALG2ALG14DPAGT1GFPT1GMPPBSLC25A1
Genes (27): SCN4A, LRP4, ALG14, LAMA5, MUSK, SYT2, AGRN, DPAGT1, GFPT1, PREPL, CHRNE, COLQ, PLEC, RAPSN, GMPPB, MACF1, SLC25A1, COL13A1, CHAT, SLC18A3, CHRNG, DOK7, VAMP1, SLC5A7, LAMB2, RPH3A, ALG2
